Paper: PMC3038345
Gene lists read by software from the paper's tables and supplementary files (Rummagene). Names were converted to human gene symbols, whatever the organism studied; row order is not kept.

Column: v1.xml-Table_2-Host_Gene
Genes (14): SREBF2 ZRANB2 PTK2 LMTK1 TECR TLN2 AOPEP MCM7 DALRD3 COPZ1 EML2 SKA2 ACADVL CHLSN
